Paper: PMC3494421
Source: Rummagene, which extracts columns of genes from supplementary tables. Genes are given as human symbols even where the study used another organism, and not in the table's order.

Column: bjc2012382a.nxml--Unnamed_0
Caption: cell death and senescence using PUBMED annotations, as well as the IPA knowledge database (**Table 2**)  Some of the predicted targets for miRNA-214 involved in apoptosis, senescence and/or cell cycle regulationCDK6Foxo4BCL2L2BCL2L11CBLACVR1BADORA2AASXL1BMFCADM1CD320CD47CDCA7LCSF1CTNNB1ESRRGING4MFN2MITFNOTCH2RUNX1
Genes (20): ING4 ASXL1 CBL CD47 CSF1 CTNNB1 BMF ACVR1B CD320 BCL2L2 ADORA2A CADM1 BCL2L11 MITF NOTCH2 RUNX1 MFN2 CDCA7L CDK6 ESRRG
